Paper: PMC7410168 (part 1 of 2)
Source: Rummagene, which extracts columns of genes from supplementary tables. Genes are given as human symbols even where the study used another organism, and not in the table's order.

Column: ppat.1008678.s005.xlsx-TableS4-Gene
Caption: pVL<10.000copies/ml and pVL>10.000copies/ml, and further highlighted the relevance of PARP9 hypermethylation in HIV control (**S4 Table**)  Classificatory CpG positions into the groups of HIV-High or HIV-Low for validation dataset GSE53840.p-value: p-value of the regression model applied to determine DMPs. CpG positions are ordered according the frequency of selection by random forest model. HIV-High = pVL > 10.000copies/ml. HIV-Low = pVL < 10.000copies/ml. Chr = Chromosome.(XLSX)  Click here for additional data file
Genes (73): CALN1, PRDM16, CXCL12, IFITM1, NET1, MB21D2, ABLIM1, CNMD, DDO, VSTM4, FOSL2, LGALS3BP, CCND3, MAP2K6, SESN1, TNS1, CCR9, PRDM5, AGAP1, AXIN1, MEF2D, CFHR2, C1QTNF2, CLDN9, KIRREL3, IL16, FCMR, TENT5C, SYNDIG1L, SVIL, LRRC8C, RAB19, TREML2, ANXA8L1, NPAS3, PRDM11, LMO2, IRF8, MDK, COX10, SPOCK1, BMPR1B, PREX2, IL21, DLG2, LPP, ACSL1, WBP1L, S100A2, SH3TC1, SPN, KAT6B, GALNT5, FZD4, TRAF3IP2, VEPH1, GIPC2, PRMT3, NBEAL2, CNTNAP5, MAP4K4, XYLT1, FDX1, KCNIP2, NCAPG2, RXRA, SAMHD1, TMEM25, PABPC4L, RAB21, DEUP1, TBX21, KCNQ1

Column: ppat.1008678.s007.xlsx-Fig1b-Gene_Symbol
Caption: Excel spreadsheet with data for the different figures.Fig 1B, Fig 1C, Fig 2A, Fig 2B, Fig 2C, Fig 2D, Fig 3A–3I, Fig 3J–3L, Fig 4A and 4B, Fig 4C and 4D and Fig 5.(XLSX)  Click here for additional data file
Genes (1812): ADAP2, RNASE3, EEF1A2, ACHE, EMILIN2, H6PD, TTYH2, ANGEL2, ARHGAP20, ADGRG5, BMP7, ATP5MC3, ERICH1, INA, ESR1, NUDC, DYNC1H1, TRIM27, WWC2, TMEM26, SHCBP1, KCNA4, FADS2, UGGT2, CACHD1, GPR84, DOCK1, CDH24, CFAP61, SEMA3C, NHEJ1, CDH15, IRGQ, KCNC4, TLCD4, PBK, WASF2, TTYH3, RYR2, SPATS2L, RNF135, ABCC4, RARRES1, GABRG3, PDPN, LHFPL6, AGPAT4, CMPK2, PERM1, CHGA, AQP5, FMNL2, DTX4, CCR2, RBM20, CCDC93, BANP, RIMS2, ZNF572, FOXI2, ZNF518B, HELZ2, JAK2, FGFR2, SARM1, LAMC3, DYNC1I1, TRPC4, MAP3K4, FOXK2, RUFY1, PHIP, ZEB2, FNIP2, SPEF2, NUAK1, SLC35F5, PRKG1, HNF4A, CD79B, ISL2, LRATD1, RWDD2B, GAP43, NIPSNAP3B, CD7, PKNOX2, OR6P1, SAMD4A, ATP10A, PALLD, AHRR, NKX1-2, TUBB3, PCBP3, PLPPR5, DOCK9, CACNG8, RUFY4, STN1, LTB, OPN5, CDCP1, SLC5A9, GRID1, CERT1, UBASH3A, DIO3, VDR, DLGAP3, CAPSL, RGS1, TBXT, TEX44, PRR15L, TMEM243, CSF2RB, CHD7, MARCO, DNAJC6, TRIM47, ME3, ZNRF2, ATOX1, MARCKS, TOX2, LRRC3B, CLMP, KRT82, ACADSB, RAPGEF2, MAL, CCDC71, FGD4, PPP1R9A, BCL6, ZAP70, HS3ST3B1, PPP3CB, CLHC1, TIE1, CAMK1D, PIWIL4, NPAS3, CEBPB, AGRN, VIPR2, CA13, ZNF223, HBD, UBAC2, AGO2, ANKRD28, FBLIM1, CLSTN2, CADM3, MACF1, ANAPC15, IRAK3, IGFL3, PLXND1, GDNF, COL4A2, ARHGAP27, SLC2A10, C8orf58, LRRC71, MTLN, RXRA, BCL2L14, RARB, CCL1, GLRA1, HTR6, ZNF875, LRRC47, DEF8, GNAQ, ATP8A1, HK1, GPR176, GATA4, NHSL1, SLC5A5, RAB38, OSBPL1A, CRYGD, TSPOAP1, MYO1C, NALCN, UBL4B, ANXA8L1, TP53BP2, FBN2, CLDN10, PUM1, SCHIP1, RINL, ASTN2, CSNK1G1, DRAM1, PPCDC, PNOC, DACH1, UMODL1, QRFPR, LMO4, KCTD3, AIF1, FXYD2, ZNF620, KLF16, IQGAP1, ANTXR2, SDCBP, KCNMA1, TTC38, CLCN7, SLC6A15, DGKG, TENT5C, MMP23B, CUBN, CYB5R1, CDH23, KLC1, CD79A, CCDC88C, HDAC7, GTF3C1, BANF2, DYRK1A, KRT83, DNAH10, WRAP73, SERHL2, PRSS22, KLHL29, GRHL3, DIS3L2, SYT2, CYP2A13, ITM2C, B3GNT4, RAB37, WWTR1, RAPGEF3, DPF2, ZNF35, CNGA1, GPR157, SCRN1, EDDM3A, HRH1, CDPF1, NINL, PTPN6, TRIM31, SH2B2, CEMIP, DCLK3, HES5, PCDHB7, NIN, ACAT2, PTGDR, PATJ, HSD17B12, TSTD1, ATP8A2, USP18, MUC4, MAPKAPK2, UGT3A2, NEMP2, CRIM1, BCL11B, GRIN1, GIPR, PRKCQ, BCL11A, PTK2B, LEMD2, STX1A, CASKIN1, TRIM25, ZNF454, SESN1, ESPN, VGLL3, GABRB3, OLFML2B, DUSP5, MEGF6, TP53I13, TLE2, HLA-DRA, ZDHHC5, SMCO1, MECOM, VASH2, CTSZ, CPN1, STOML3, PGGHG, SOX9, OR6B3, OR11A1, GUSB, C10orf53, TPM1, SLC9D1, LRRN1, ARHGEF10, ADAR, ZNF414, MASP1, WDR18, EIF4A2, TEX101, CRAMP1, PPP1R3C, RABIF, PTPRT, KCNQ2, DYSF, PFKL, RAB5C, SLCO3A1, KIAA1549, ZMAT3, IFRD1, MPEG1, WBP1L, LCK, TPO, NTNG1, UPK3A, CCL11, MTNR1B, DUSP6, GALNT13, CYP4X1, HMX2, SCARF1, SDC2, ASCL4, CCND3, OR7C1, DEUP1, PAEP, FOXG1, KMT5C, ADGRL2, MYO5B, IL21, UGT3A1, ACSS1, ATP6V1H, NQO2, PGK2, CHD5, NKX6-2, ZMYM2, VPS37B, CAMTA1, FLT3, CDH3, GNB5, LAMA4, PKIB, PIWIL1, TFAP2A, DLK1, NSMCE1, TSLP, C3, C10orf90, CASP9, KLC3, WASHC2C, SLPI, ITGA6, USP29, FKBP6, CFTR, TNFRSF19, PDE1B, STK40, CXCL6, CFLAR, SERINC5, FYB1, MPO, H3-3B, VPS45, RAD51, ABR, TMC6, ATAD5, ST3GAL3, VAV2, GAS2, GLI2, TMSB10, BTBD3, MYLK, EPHA7, CIMAP2, ME1, RFX8, TASP1, NEDD1, OSBPL6, NLGN1, CBX4, GNG11, COL9A1, INHBB, PTPRB, SHISA9, C11orf87, NCK2, OR10A3, EPS8L1, REC114, CTNNA2, TFDP1, STK17A, TLK1, NOD1, SH3BP1, DIPK1C, SDCBP2, ALDH2, CCDC57, EBF1, NINJ2, TOP2B, PLEKHA6, PLD5, VPS50, SLC49A3, RERE, NHERF2, CLEC4A, ATP2C2, IKBKE, ZC3H8, HEY1, SMTNL2, PTN, RSPH9, GABBR1, GSE1, GAK, DPPA4, EDN3, CYRIA, CACNA1C, FOXB1, CPLX1, SLC13A5, GSTM5, TUBB, ARID5B, DNMT3A, TAPT1, ZBTB9, TMEM131L, ZFP2, DDO, HMHB1, CNMD, MPZL3, TNRC6B, KLK10, SLC6A12, METAP1D, PLCH1, KLRD1, RETNLB, CHL1, BCL2L10, SND1, DZIP1L, TMEM178A, RCBTB1, AVIL, LCP2, BRF1, RNF217, GRIK3, GIMAP7, MMP8, APOBEC3H, SREBF1, PRR4, RNF180, HOXA3, KCNN3, ROBO1, LGMN, RIN3, SLC7A14, KCNK4, ECE2, ZMAT4, BTG4, TRPS1, ZNF232, ZNF607, GCM2, NEGR1, PENK, SPTBN1, ZNF599, TLL2, TP73, FITM2, CPLX2, MSH4, TBC1D9, G0S2, LSAMP, ARID3A, CIB4, PTPRZ1, JPT1, MACROD1, KCNJ5, CXXC5, CLEC16A, SNRPB2, HOXA9, DKK4, PTPRJ, NOVA1, KRTAP4-1, DST, COL12A1, APOBEC3D, CDH20, ROPN1L, TRIM67, GFI1, PLEC, CCNA1, CHRNB2, MATN2, VWCE, HEXD, PRRX1, LYPD6, NFATC4, RNMT, EVX2, PTEN, NEK5, NUMA1, CALN1, ESRP2, SVOPL, TNFRSF1B, NMU, DDX60, KAT6B, ZNF577, OC90, PCDHB11, GPHN, MAP2K6, GRIA2, TBC1D13, CEACAM1, PTGER2, VSTM4, IFNGR2, IGFBP7, LAMP5, OGA, FLRT2, SNX22, KIAA0513, SMAD7, CISH, NEDD4, MT1B, BACH2, CFAP300, RBM34, GAL3ST1, AGAP1, PNMA8B, VIP, TNNT3, NFATC1, ITPR2, TRAF3IP2, OR8U8, SMARCE1, ALDH3B1, C8orf34, LRIT2, SSUH2, MS4A10, CDH7, TNS1, CYP7B1, WNT8A, MMP9, SYNDIG1, CCDC102A, METTL27, TREML2, DNA2, OSCAR, NIPA1, CTNND2, HERC5, PIGU, SORBS2, KCNB1, POLR2J2, RGL3, NRCAM, SDS, ESYT2, ZMAT2, SVIL, AQP12B, TMPRSS6, DOP1B, DACT1, PRXL2B, FDX1, PGBD1, STAB1, EPCAM, DOC2A, TTC9B, EOGT, TRIO, TCOF1, MATN3, GLRB, SPRR4, RSAD2, COG1, HDAC9, DYRK3, HLA-DRB1, RFX2, CCNJL, CHRM2, CSF1R, RAB1A, RTN4, ZNF141, PTH1R, DOK2, SHOX2, SMAD3, TSPAN14, POU2AF1, PREX2, KRT23, ZNF343, HS3ST4, ZNF827, PLAGL1, NOX3, ST6GALNAC2, PLB1, SOCS2, TEF, OR2L13, LIMCH1, CYP11B1, GTF2IRD1, FBLN2, NRXN1, ITGB2, PPP2R2C, SPAG17, WDR45B, MB21D2, NOS1, PRLR, COBL, DYNLT5, RNF212, CORO2B, GALNT6, SLC7A7, SGTA, NEUROD1, ITGA5, LDHC, PTPRE, KCNH7, PRDM11, HLA-B, POLG, ANO2, TNKS, FEM1C, FOSL2, PDE4B, FAM174B, KCNJ12, DNAI3, WNT9A, ANK1, NFE2, CCR9, NCOR2, OSBPL2, MAVS, ZNF793, CLN8, IFITM1, CLCNKB, ITPKA, P2RX4, PLOD2, PLEKHG6, TRIM42, MYO7A, SLC11A1, TCERG1, CEP15, RABGAP1L, MAG, SEMA3B, GAN, HELT, HIPK2, LMNTD1, SLC43A2, RBFOX3, PEBP4, GDF6, MAN1C1, MYO1E, CLDN14, PLK2, MICB, KIRREL3, ARHGAP45, IQSEC3, PTK2, COL7A1, IGDCC4, SLC17A7, PCDHB12, NELL1, AQP1, PITPNC1, PTPRC, CDK18, VNN2, ARL5B, TMEM25, RIPOR1, CREB3L2, TLR2, EFNA5, UNCX, PCLO, NTN1, PCDHGA1, CIROZ, UBR4, ZNF697, TGM5, PKN3, RASGRP3, LPIN2, ZSWIM5, SH2D7, SLC39A14, ZNF285, ONECUT3, SACK1B, MAPK1, IRX6, ST8SIA1, HDAC11, CA10, FAN1, HAO2, HMGB1, EGFR, LIMS2, ANO9, FRMD3, IKZF4, GSTM2, BLK, LY6E, NTM, HOXD3, KY, RALYL, TTC39C, ADCY10, PIP5KL1, LYPD6B, ACACA, RBMS2, IL17C, NRP2, FAM161B, EPHA5, ZAN, KDM6B, MCF2L, MAGI2, EHBP1L1, AXIN1, PCDHB13, PTOV1, KCNS1, KCNA7, ACTC1, TENM4, ADAP1, HLA-G, DLG2, SMAD6, ZFP36L1, HRC, AMH, PROP1, PPFIBP2, ADCY5, PPP1R18, RASSF8, SPRED2, IRF7, EPN2, HCN4, BMPR1B, PINK1, MTARC2, NSRP1, PCNT, KCNQ3, CARS1, RFC1, BPIFB4, ATP4B, CREB5, AHNAK2, ADGRB3, PRKAR1B, SIT1, LAMA3, CORO6, TSC22D1, ARSB, RORA, LZTS1, STEAP4, GFPT2, PCSK2, MEIS1, NRG1, PON3, SNCA, DEFA5, IL1B, HMGCLL1, CAPN5, ZNF727, APLP2, ARNT2, LTBP2, MAP4K4, TMEM132C, GALNT5, CNTNAP5, BCL3, CXCR5, MLLT1, ANKRD29, TAF8, PCYOX1, C12orf42, PHACTR2, PSMA6, NCAPG2, STAT5B, OR51S1, TCF7, ZPBP2, ATXN1, LRRC4C, B3GALNT1, SH3BP5, CLEC14A, CSF3R, ANKRD53, TRAF1, OR52E4, SAXO1, MGAT4B, DPP6, ATP11A, CFDP1, TUT4, SLC12A6, SACK1A, ZC3H7A, SLC17A6, MKLN1, HHLA2, TRIB1, ANKLE2, AQP9, SNX16, LTBP4, IL36B, SHANK2, LCLAT1, LIMS1, PTPN14, CHST5, GCAT, COQ5, NBPF3, EPHB3, SMYD3, MYO3B, BTN1A1, ZNF644, BNC2, RAB11FIP4, BCO1, SALL3, DTNBP1, ENTREP2, TTBK1, AMOTL1, ADNP2, LYRM9, ATMIN, NOTCH1, CYTIP, CRLF1, HIVEP3, SPATC1L, CDK5R1, CD81, SORBS3, ZNF222, SRGAP3, LGALS3BP, R3HCC1, CSMD1, TNFAIP6, CABLES1, OAS1, VWF, RTP2, FEZF2, TEAD1, COG3, MAP1B, NFIX, RDX, DECR2, OTX1, CACNG3, LRFN5, CD300LB, PLEKHG3, ARHGAP22, PDLIM4, RFTN2, SLC30A8, NET1, MLLT10, LARP6, SPATA31H1, PRDM16, MAGOH, SNAP91, PLCB4, RUFY2, FLT1, ASXL1, GFI1B, SEMA3A, CCDC106, TAB2, A2ML1, SH3PXD2B, BAALC, MRPL1, SERTAD3, ABTB3, RAPGEF5, MAP3K9, PCDHB14, TNXB, GALNT14, C3AR1, SLC8A1, WNT7A, SLC35F3, KLHL18, RPN1, PRDM14, PLCL2, ZNF267, ADCYAP1, S100A9, XXYLT1, FAM20A, PCDH1, NTSR2, SLC39A12, TNF, STRA6, RCAN1, CUX1, TRAPPC9, NSUN6, RNF112, FCGR2C, BOD1L1, RPH3A, ZNF30, ZNF217, FZD4, ETV6, LPCAT1, SCAND3, TMEM128, NKX2-3, LONP1, PDLIM3, ARFGEF3, EHHADH, LAMC2, MTCL3, C22orf15, CELSR1, TMEM132D, AGBL4, KHDRBS2, MAML2, ITSN2, HSDL1, EEA1, PARVG, TBCD, IPCEF1, ABLIM3, LRRC41, HMSD, ZNF609, RIN1, AASS, ITGA11, RAB3C, COBLL1, CTDP1, CIMAP1B, ZCCHC2, UXS1, TRPM5, P2RX1, RAB7A, KLHL30, SLC9A3, HFE, CXCL12, PWWP2B, BCAP29, EVPLL, ZNF790, TMEM140, MUC12, LGALS12, TPI1, CFAP206, TMEM52, EDN1, CCSAP, CCNY, DLC1, YOD1, NLRC5, ATP13A4, ADAM33, SESN3, CAMK2B, NOXO1, SORCS1, SLIT3, TMEM154, GSAP, RAB19, SORD, METTL22, SERPINB13, ZNF808, SH3TC1, DGKZ, RGS12, ZFP42, LPP, OSBPL5, ADAMTS13, PLK3, EDIL3, KREMEN1, GPR88, NOL4, WBP2NL, AKAP12, ZNF878, ZNF462, RSU1, ALX1, ADAM28, TGM2, GLMN, COPS4, CTLA4, ZNF782, DIP2C, LIMK2, NAB1, ZFYVE9, RAB32, LRRC8C, TMEM63A, CAVIN2, UNC93A, IMPDH2, VGLL2, RPS6KA2, GFAP, KLF2, KBTBD8, ASF1A, PABPC4L, ARMC3, NUGGC, GNB1, AGBL2, SNAI2, IL5RA, CARD11, TGFB1I1, PCDH9, TSPAN1, FOXF1, HLA-F, TBX2, DSCAM, PLEKHA2, VANGL2, GPR39, PTPN9, ITPKB, RPRML, ERRFI1, PLA2G2F, JPH2, SLC22A17, INSYN1, GPC5, CALCRL, SEZ6, IRAG1, BDNF, NDUFAF4, PRMT7, B4GALT5, CACNB2, SOX21, DAB2, PDGFRA, TNFRSF21, MB, DOCK6, FBLN7, TMPRSS2, LAMA5, PET117, LANCL2, ZNF93, RTP1, DNAH8, FDFT1, DAGLB, NEK6, RAI1, RPP21, OLIG2, PRR13, ICAM5, TPM4, PRR12, CHRNB1, CMIP, SPOCK1, NRBF2, NBEAL2, BORCS6, GUCY1A1, IL21R, IGSF21, PGLYRP1, CAPN14, ZNF84, CLDN3, SP5, JAKMIP1, RXRG, LIME1, NAV1, GCSAML, GULP1, PEX10, RAB43, C7orf57, PRF1, HLA-DPB1, ASIC2, HIBADH, BDKRB2, EXT2, ASAP2, P2RY6, TRAM1L1, ARTN, CORO1C, KSR2, PROSER2, VAX1, PIGS, ETFBKMT, HLA-A, GAS7, SPPL2B, GSG1L, CYREN, GDAP2, BSN, FANCF, RGS7, HCN2, SLC23A2, IL18RAP, NPB, DAPP1, TFR2, RAD51B, PTPRN2, HECW1, ADORA2A, CDH13, GJA5, SURF4, AMER3, KCNIP2, SCN4A, MSC, KCNN2, INPP5B, NISCH, SORCS2, RYBP, NANOS1, PLEKHG4, PIK3R1, CHST8, VPS13D, ALDH1A2, MAPRE3, HPCAL1, HECA, KIAA0319L, COMTD1, FAM170B, INTU, PLSCR1, CAVIN3, HNRNPF, SKIDA1, CNNM2, RTP5, C1QTNF2, RAB21, ZIC4, SCP2, ZNF280D, BFSP2, CFAP70, MAP7, MALL, WASF3, ZNF703, TGM7, ZBTB2, SLC44A4, SIGLEC12, SPINK2, ADCY4, EIF4E3, BEST3, NR4A3, CSRNP1, ANKRD50, APBB1IP, PCDH8, FITM1, CLDN9, OSBPL10, CNGA3, ABLIM1, NID2, LMX1A, TREM1, UQCRB, GPR55, PDXK, GRHL2, DLGAP1, SLC29A1, LRP5, MT1G, YWHAZ, GDF7, SDK1, DAB1, PRMT3, GIPC2, KCNK5, APBB2, SLITRK3, SAMHD1, ACSF3, MSRA, NPHS1, S1PR1, OR2H2, KCNH5, HTR5A, TMEM109, ACP3, FGF1, KCNK15, HK2, FRAS1, STRADA, GGPS1, SYNGAP1, EHD4, ABLIM2, IL20, RPL41, FAM222A, CCDC198, CSTA, FAM171A1, ZSCAN9, HTATIP2, UQCC2, LEPR, FCMR, TNIP2, UTRN, LARP1, NUDT3, TPST2, RAG1, KRTAP5-7, LDHAL6A, EGLN3, GRK6, CBX5, RGS10, PIK3CD, TMCO6, TBX21, RNF39, S100A16, FYN, PPM1L, SLC6A17, SLC25A25, PANK1, SUN1, DZIP3, EIF4E, SPN, GCK, HPGDS, FOXO1, FURIN, XKR6, FBXL16, IGDCC3, ARHGEF28, TRIM2, CHST12, NAPB, IL6, NOTCH4, ATP5F1E, MYBL1, PYY, CFAP418, TNFAIP8, RPS18, HGD, DMRT1, ALOX5AP, GNG4, SLC7A8, PTPRR, FHAD1, CAPN2, SATB1, CFAP161, SNTG2, CYTH1, BTNL2, IL16, CAST, MICU3, NEFM, OR52M1, SLC22A1, PPFIA4, CD19, KRT40, CEP350, GHDC, UBE4A, SGPP2, MOBP, SLC2A9, ABCG2, FLI1, NCOA2, GRB10, FIBIN, FANCC, SIAH2, SLC2A5, RPH3AL, PEX5L, TPK1, ZNF879, ISG15, ASGR2, FNDC3B, SARDH, C9orf50, CD1D, NLRC4, RUNX3, CERS5, TMEM244, SLC12A7, SLC17A2, CMC1, PRKCZ, GADD45G, PRR23B, CPA3, LNX1, CLINT1, GDF15, CYYR1, EXOC1, AHR, MAP3K5, SYNDIG1L, SEPTIN8, S100A2, ZNF395, DPEP2, SSBP2, TMEM108, PTGS2, ACY3, CCL18, EGFLAM, JAZF1, ST3GAL6, DGKA, HOXD1, ADARB1, SLC12A5, LHX8, FRMPD1, TLR6, PAQR9, SLC6A5, IRF2BPL, CCND1, KCNK17, CAPN9, ABCC8, PCGF5, TLL1, EYA4, COL23A1, CALB2, GRIK2, MGLL, THRB, CCDC169, TMEM190, CMKLR1, TAAR5, TREH, ARHGEF7, FOXK1, EBF3, SBNO2, PI4K2A, CRYBA2, ATG4C, ALDH3B2, BSX, FHIP2A, CCN2, SIM1, CSMD3, FGF17, MAGI1, EFHB, OPCML, GNG7, KMT5B, GTF2H1, RNF8, SORCS3, TEKT4, XYLT1, STK38L, SF3B3, FZD7, ACSL1, KIF26B, FAS, FGGY, MATK, KIF3B, ABHD2, RBM47, TLN2, AKAP11, PCDHB8, CD68, MMEL1, IQCE, SYNPR, ZNF772, LRRC27, THSD7A, SLC25A20, MLXIPL, PLEKHM3, STPG2, VPS26C, PLEKHG5, TFAP2B, CLDN17, KLHDC7B, SP6, KRT222, BRINP2, METTL16, MAGI3, LMO2, ARHGAP25, MAML3, AKR1C8, STIM1, LRRK1, CAV3, CTSG, ADTRP, SYNJ2, SELENOM, TNFSF10, RAP1GAP2, ZNF318, OR2H1, KANK1, PARP12, AREG, SLIT1, RAB34, GSTO2, HS6ST1, CFAP91, TMEM175, AADACL2, MDK, PLAG1, VPS53, GC, CD86, KLF11, EXOC4, SLITRK5, AAAS, FCHO1, ALDH3A1, NRBP1, RPS3A, CDK5R2, EIF4G1, LFNG, DPYS, ZSCAN18, CFHR5, PGLYRP2, PPP2R5C, CKLF, FGF20, ADAM12, SYN2, MAPK8IP2, GHR, GSTM1, PROK1, IQSEC1, SYT3, CCK, GRIA4, TMED3, UBTD1, ZNF704, CERK, PPP4R4, GNG12, MUC21, PACSIN1, PLK1, TMEM71, MYO15B, ZBTB18, TSPAN4, TAC1, NEUROD2, NRXN2, SIM2, NR5A2, IGFBP3, FOLH1, CNTNAP2, TRAF5, RBMS3, DLX5, MCM5, KATNAL1, MKRN1, NT5M, TEAD3, MAD1L1, NRXN3, RPS6KB2, HSPA2, SDC1, TLCD3B, NUBPL, RCC2, SCNN1A, GBX2, PTS, HNRNPL, KANK4, ZNF709, SLC44A1, KCNQ1, PIK3R6, FYCO1, POU6F2, CBFA2T3, SLC22A11, RPL37, WDR97, MAS1L, IFI44L, FGF14, ADAMTS20, CD247, RHCE, PRTG, ZNF350, EHD3, IRF8, UNC5C, EMX1, GP5, TMC7, CNTN3, ZNF667, ZNF880, BMP2, S100A8, HEPHL1, CHRNA4, UNC5B, SPSB4, ARL4D, RAD51AP2, SYDE1, BTLA, NXPH3, CHST13, TNK2, SPECC1L, C1QTNF7, ST6GAL2, WNT9B, TNR, CTDSPL, SLC6A16, CCSER1, CFHR2, CLNK, CRB2, PRDM5, PDE11A, CCR3, HLA-DOA, SACK1H, UBXN10, MAP3K8, OLIG1, RAI14, IGFBPL1, MGAT5, CACNG5, PLEKHH3, PDE10A, GRID2, TRIM10, GLS2, SFXN2, OR5H1, MEF2D, MS4A4A, SLC20A2, ZNF610, SPIB, NOL4L, TMEM91, PAX9, CD59, IFIT1, SPATA6, NRF1, ADARB2, ANKFY1, ZC3H4, TLE1, PLA2G4A, SFRP2, RPTOR, GHSR, MAGEL2, CD5, EHD1, MACIR, ARHGAP26, PLXDC1, WDFY3, COX10, ATP9B, ADAMTSL3, ANXA5, PPP1R3B, GPR156, CDKL2, CEBPE, HLX, PAX3, TCF23, LIN9, ARL4C, MEIS2, FHIT, SAA1, BLTP2, DBNL, RBFOX2, ALK, SST, NUDT12, SKI, HSPE1, MX1, NDFIP1, UCP1, SCNN1D, SLC1A3, VEPH1
